Paper: PMC7447770 (part 2 of 3)
Gene lists read by software from the paper's tables and supplementary files (Rummagene). Names were converted to human gene symbols, whatever the organism studied; row order is not kept.

Column: 41467_2020_18075_MOESM2_ESM.xlsx-Table_S1-Library_3_clustering
Caption: foreskin epidermis and subjected them to droplet-enabled scRNA-seq to resolve their individual transcriptomes (Fig. **1**)  Supplementary Data 1
Genes (2251): A1BG, A2ML1, A4GALT, AADAC, AADACL2, AAMP, ABCA12, ABCB5, ABCC9, ABHD5, ABL1, ABRACL, ACAD9, ACAP3, ACAT2, ACER1, ACOT9, ACP3, ACP5, ACSL1, ACTN1, ADAP2, ADGRF4, ADGRG1, ADGRL3, ADH6, ADH7, ADIRF, ADNP2, ADTRP, AEBP1, AEBP2, AEN, AFMID, AGAP4, AGO2, AGO4, AGPAT2, AHNAK2, AIF1L, AIMP1, AIRIM, AJM1, AJUBA, AK4, AK9, AKAP12, AKAP19, AKR1B1, AKR1B10, AKR1C1, AKR1C2, AKR1C3, AKR7A2, AKT1S1, ALDH1A1, ALDH3A1, ALDH3B2, ALDH7A1, ALDOA, ALDOC, ALKAL2, ALOX12, ALOX12B, ALOX15B, ALX1, ANAPC15, ANKRD18B, ANKRD22, ANKRD28, ANKRD29, ANKRD35, ANKRD44, ANLN, ANP32B, ANP32E, ANTXR1, ANXA1, ANXA11, ANXA2, ANXA3, ANXA5, ANXA6, ANXA8, AP1S2, APBA2, APH1B, APOBEC3C, APOD, APOE, APOLD1, APRT, AQP3, AQP7, ARHGAP11A, ARHGAP11B, ARHGAP19, ARHGAP25, ARHGAP30, ARHGAP33, ARHGAP9, ARHGEF39, ARID3A, ARID3B, ARK2N, ARL13B, ARL4C, ARL5A, ARL5B, ARL6IP1, ARL9, ARMCX1, ARPC1B, ARPC2, ARRDC1, ARSJ, ASAH1, ASAP3, ASCL2, ASF1B, ASGR1, ASPA, ASPM, ASPN, ASS1, ATAD2, ATAD3A, ATAD5, ATF3, ATG2A, ATP10B, ATP1A1, ATP1B3, ATP2B1, ATP2B2, ATP2B4, ATP2C2, ATP5MC1, ATP6V0E2, ATP6V1B1, ATP6V1B2, ATP6V1C2, ATP8B1, AUNIP, AURKA, AURKB, B2M, B3GALNT2, B3GNT5, BAALC, BACE2, BAG1, BAG3, BAG5, BARD1, BASP1, BAZ1B, BAZ2A, BBC3, BBLN, BBOX1, BCAM, BCAN, BCAS2, BCL10, BCL11B, BCL2L10, BCL2L12, BCL6B, BCL7C, BCL9L, BDH1, BDKRB1, BEST2, BFAR, BGN, BICD2, BICDL1, BICDL2, BICRA, BIRC5, BIRC7, BLCAP, BLM, BLMH, BLOC1S1, BMPER, BNIP1, BNIP3L, BNIPL, BOC, BOP1, BORA, BPIFC, BRCA1, BRCA2, BRD8, BRI3BP, BRIP1, BSPRY, BTF3, BUB1, BUB1B, BUB3, BYSL, BZW2, C11orf24, C11orf96, C12orf75, C17orf100, C19orf33, C19orf73, C1QTNF2, C1R, C1orf21, C1orf74, C21orf58, C2orf15, C5orf34, C5orf46, C6orf141, C8orf88, CA12, CA14, CA2, CABLES1, CACHD1, CACNB4, CALM2, CALM3, CALML3, CALML5, CALN1, CAMK2G, CAPN1, CAPN3, CARD16, CARD18, CARHSP1, CASP14, CASP6, CASP7, CAV2, CAVIN1, CAVIN2, CBX1, CBX3, CBX5, CCDC102A, CCDC12, CCDC126, CCDC137, CCDC18, CCDC3, CCDC34, CCDC50, CCDC57, CCDC61, CCDC74A, CCDC74B, CCDC80, CCL2, CCL27, CCM2, CCN1, CCN2, CCNA2, CCNB1, CCNB2, CCND1, CCND2, CCNE2, CCNF, CCNG2, CCNL1, CCNL2, CCSAP, CCT5, CD1E, CD24, CD36, CD44, CD59, CD63, CD74, CD99, CDA, CDAN1, CDC20, CDC25A, CDC25B, CDC25C, CDC27, CDC42EP3, CDC45, CDC6, CDCA2, CDCA3, CDCA4, CDCA5, CDCA7, CDCA7L, CDCA8, CDCP1, CDH11, CDH13, CDH3, CDHR1, CDK1, CDK19, CDK2, CDK4, CDK5RAP2, CDKN1A, CDKN2AIP, CDKN2B, CDKN2C, CDKN2D, CDKN3, CDT1, CEACAM1, CEACAM19, CEBPA, CEBPB, CEBPD, CELF2, CENPA, CENPE, CENPF, CENPH, CENPI, CENPK, CENPM, CENPN, CENPQ, CENPU, CENPW, CEP152, CEP55, CEP57, CEP57L1, CEP70, CEP72, CERS3, CES2, CFAP68, CFD, CHAF1A, CHAF1B, CHCHD10, CHCHD6, CHD1, CHEK1, CHEK2, CHI3L1, CHL1, CHMP1B, CHP2, CHTF18, CIART, CIB1, CIDEA, CIP2A, CISD1, CIT, CITED2, CKAP2, CKAP2L, CKAP5, CKLF, CKS1B, CKS2, CLCA4, CLCF1, CLCN7, CLDN1, CLDN16, CLDN23, CLDN4, CLEC12B, CLEC2A, CLIC3, CLIP4, CLK4, CLMB, CLN6, CLSPN, CLSTN1, CLSTN3, CLTB, CMBL, CMIP, CNBD2, CNBP, CNFN, CNIH2, CNN2, CNTNAP3, CNTNAP3B, CNTRL, COBL, COL17A1, COL18A1, COL4A5, COL4A6, COL5A2, COL7A1, COMMD4, COPS3, COPZ2, COQ2, COQ4, COX19, COX7C, CPAP, CPE, CPM, CPQ, CRABP2, CRACR2B, CRCT1, CREBRF, CREG1, CRKL, CRNN, CRY1, CRYBG2, CRYL1, CRYM, CSE1L, CSRP2, CST3, CST6, CSTA, CSTB, CTNNAL1, CTNNBIP1, CTNND1, CTPS1, CTSB, CTSF, CTSL, CTSZ, CWC25, CWH43, CXADR, CXCL14, CXCL16, CYB561A3, CYB5A, CYB5R1, CYBA, CYBRD1, CYGB, CYLD, CYP27A1, CYP2J2, CYP2U1, CYP39A1, CYP3A4, CYP4B1, CYP4F12, CYP4F22, CYP7B1, CYSLTR2, CYSRT1, CYSTM1, CYTH3, DAAM1, DAB2, DAPK2, DAPL1, DAPP1, DAZAP1, DBF4, DBI, DCAF13, DCN, DCP2, DCT, DCTN3, DCTPP1, DDAH2, DDB2, DDIAS, DDR1, DDX1, DDX10, DDX11, DDX21, DDX39A, DEDD2, DEFB1, DEGS1, DEGS2, DEK, DENND11, DENND2C, DENND2D, DEPDC1, DEPDC1B, DEPDC7, DERL3, DFFA, DGAT2, DHCR24, DHCR7, DHFR, DHRS4, DHRS7, DIAPH3, DIPK1C, DKK3, DLG5, DLGAP3, DLGAP5, DLK1, DLK2, DLL1, DLX2, DLX5, DMC1, DMKN, DNAI3, DNAJB1, DNAJB2, DNAJB6, DNAJC9, DNASE1L2, DNHD1, DNM1, DNMT1, DNPEP, DONSON, DOP1B, DPP3, DPP4, DRAM1, DRAP1, DRC11, DSC1, DSC3, DSCC1, DSEL, DSG1, DSG3, DSN1, DST, DSTYK, DTL, DTX2, DTYMK, DUOXA1, DUSP1, DUSP10, DUSP14, DUSP2, DUSP7, DUT, DYNC2I2, DYNLL1, DZANK1, E2F1, E2F2, E2F8, EBP, ECE2, ECI2, ECRG4, ECT2, EDN1, EDNRB, EEF1A1, EEF1B2, EEF1D, EEF1G, EEF2, EEF2K, EEIG1, EFCAB11, EFEMP1, EFHD2, EFNA1, EFNA3, EFNA4, EGLN3, EGR1, EGR3, EHMT1, EID1, EIF2A, EIF3B, EIF3E, EIF4EBP1, EIF6, ELF5, ELOVL1, ELOVL4, ELOVL7, EMC9, EMG1, EMP2, EMP3, EN1, ENDOG, ENDOU, ENO1, ENPP2, ENSA, EPAS1, EPC1, EPHA1, EPHB6, EPHX1, EPHX2, EPHX3, ERAP2, ERCC6, ERCC6L, ERG28, ERI2, ERRFI1, ESCO2, ETF1, ETFA, ETFB, ETNK1, ETV3, ETV4, ETV5, EWSR1, EXO1, EXOC3, EXOC6B, EXOSC8, EXOSC9, EZH2, EZR, F12, F2R, F2RL1, F3, FABP5, FABP7, FAM110A, FAM111B, FAM117B, FAM13C, FAM162A, FAM174B, FAM20A, FAM216A, FAM25A, FANCA, FANCB, FANCD2, FANCG, FANCI, FAR2, FAU, FBL, FBLN1, FBXL12, FBXO27, FBXO31, FBXO33, FBXO43, FBXO5, FBXO7, FBXO8, FBXW7, FCGR3B, FCGRT, FCRLA, FEN1, FERMT1, FEZ1, FGF18, FGF7, FGFBP1, FGFBP3, FGFR2, FGFR3, FGGY, FHIP1A, FHIP1B, FHIT, FHL2, FIRRM, FJX1, FKBP10, FKBP4, FLCN, FLG, FLG2, FLRT3, FMN1, FMO1, FMO5, FOS, FOSB, FOSL2, FOXC1, FOXM1, FOXN1, FOXN3, FOXP2, FRAT2, FRRS1, FRZB, FST, FSTL1, FUS, FXYD3, FXYD6, FYN, FZR1, G2E3, GABRP, GADD45B, GADD45G, GALNT1, GALNTL6, GAMT, GAN, GAPDH, GAPDHS, GAS1, GAS2L3, GATA3, GATM, GBGT1, GBP2, GBP6, GCGR, GCH1, GCHFR, GCNT2, GDPD2, GDPD3, GEN1, GFOD1, GFRA1, GGCT, GGH, GGT6, GINS1, GINS2, GINS4, GIPC2, GJA1, GJB1, GJB2, GJB3, GJB6, GLI4, GLIPR2, GLMP, GLRX5, GLTP, GM2A, GMNN, GMPR, GMPS, GNG11, GOLGA7B, GOLM1, GOT1, GPAT4, GPC4, GPCPD1, GPLD1, GPM6B, GPR137B, GPR143, GPR155, GPR157, GPR15LG, GPRC5C, GPSM2, GPSM3, GPT, GPX3, GRAMD4, GRHL1, GRHL3, GRK6, GRPEL1, GRTP1, GSTA3, GSTA4, GSTM3, GTPBP4, GTSE1, GUK1, GYG2, GYPC, H1-1, H1-3, H1-4, H1-5, H2AC25, H2AX, H2AZ1, H2AZ2, H2BC21, H3-3B, H3C2, H3C8, H4C3, HABP4, HACD1, HACL2, HADH, HAGHL, HAL, HAP1, HAS3, HASPIN, HAT1, HAUS1, HAUS5, HAUS8, HBEGF, HCAR3, HCFC2, HCK, HDAC5, HDGF, HDIP1, HEBP1, HELLS, HERC3, HERC6, HES1, HEXA, HIC1, HIF1A, HINT1, HJURP, HLA-B, HLA-C, HLA-DRA, HLA-DRB1, HMCES, HMG20B, HMGB1, HMGB2, HMGB3, HMGCR, HMGCS1, HMGN1, HMGN2, HMGN3, HMGN5, HMMR, HMSD, HNMT, HNRNPA1, HNRNPA2B1, HNRNPA3, HNRNPAB, HNRNPD, HNRNPF, HNRNPH3, HNRNPR, HNRNPU, HOMER1, HOMER2, HOOK2, HOPX, HOXB7, HP1BP3, HPCAL1, HPRT1, HR, HROB, HSD11B1L, HSD17B1, HSD17B14, HSDL2, HSP90B1, HSPA2, HSPB1, HSPB8, HSPD1, HYI, HYLS1, ID1, ID2, IDH2, IER2, IER3, IFITM2, IFITM3, IFRD1, IFT25, IFT74, IGF2, IGFBP2, IGFBP3, IGFBP4, IGFBP5, IGFBP6, IGFBP7, IGFL3, IGFL4, IGSF22, IKZF5, IL15RA, IL18, IL1R2, IL20RA, IL20RB, IL34, ILDR1, ILF2, ILK, IMMP1L, IMPA2, INCENP, INHBA, INHBB, INPP4B, INSIG1, INTS6L, IQGAP3, IRAG2, IRF1, IRF4, IRF6, IRX2, IRX3, IRX4, ISL1, ISL2, ISOC1, ITGA2, ITGA3, ITGA6, ITGB3BP, ITGB4, ITGB5, ITGB6, ITGB8, ITM2A, ITM2B, ITM2C, ITPKC, ITPRIP, IVL, JAG1, JAG2, JMJD6, JPT1, JUN, JUNB, JUP, KAT2B, KCNAB2, KCNG1, KCNJ13, KCNJ2, KCNJ8, KCNK7, KCTD11, KCTD5, KDM1B, KDSR, KHDC4, KHK, KIAA0319L, KIAA0586, KIAA1217, KIF11, KIF14, KIF15, KIF18A, KIF18B, KIF20A, KIF20B, KIF22, KIF23, KIF2C, KIF4A, KIFC1, KIFC2, KIFC3, KIT, KITLG, KLF11, KLF4, KLF5, KLF8, KLHDC8B, KLHL21, KLHL26, KLK1, KLK10, KLK11, KLK5, KLK7, KLK8, KNL1, KNSTRN, KPLCE, KPNA2, KPNA6, KPNB1, KREMEN2, KRT1, KRT10, KRT13, KRT14, KRT15, KRT17, KRT18, KRT19, KRT2, KRT23, KRT31, KRT32, KRT4, KRT5, KRT6A, KRT6B, KRT6C, KRT77, KRT78, KRT8, KRT80, KRTCAP3, KRTDAP, KSR1, L1CAM, LAD1, LAMA3, LAMB3, LAMB4, LAMP5, LAMTOR4, LARGE2, LBH, LBR, LCN2, LDHA, LETM1, LFNG, LGALS1, LGALS3, LGALS7, LGALS7B, LGALS9, LGALSL, LGI3, LGR6, LIG1, LIMA1, LIMD2, LIMK2, LIMS2, LIPE, LIPH, LIPK, LIPM, LIPN, LMF2, LMNA, LMNB1, LMNB2, LMO1, LMO7, LNP1, LNX1, LRATD1, LRMDA, LRP4, LRPAP1, LRR1, LRRC45, LRRC8A, LRRCC1, LRRN4CL, LSAMP, LSM2, LSM3, LSM4, LSM5, LSM6, LSP1, LSR, LTBP3, LTBP4, LY6D, LY6E, LY6G6C, LY6K, LYNX1, LYPD2, LYPD3, LYRM4, LZTS1, MAB21L3, MACROH2A1, MAD1L1, MAD2L1, MAF, MAFF, MAGED2, MAGEH1, MAK16, MAL, MAL2, MALL, MAMDC2, MAOB, MAP2K3, MAPK6, MAPKAPK5, MARCKS, MARCKSL1, MARCO, MAST1, MASTL, MATCAP2, MATN2, MBP, MBTD1, MC1R, MCEE, MCM10, MCM2, MCM3, MCM4, MCM5, MCM6, MCM7, MCMBP, MCOLN3, MCRIP1, MCUB, MDFI, MDH1, ME1, MED26, MED8, MEF2A, MEF2C, MEIOB, MELK, MEMO1, MEST, MET, METRNL, METTL1, METTL4, MFAP2, MFSD12, MFSD2A, MGST2, MIIP, MIPEP, MIS18A, MIS18BP1, MITF, MKI67, MLANA, MLEC, MLKL, MLPH, MMP17, MMP28, MMP7, MMS22L, MND1, MNS1, MOB3B, MORF4L2, MOSPD3, MPC2, MPHOSPH6, MPHOSPH9, MPST, MPZL1, MPZL2, MRM3, MROH2A, MRPL11, MRPL17, MRPL4, MRPL51, MRPL54, MRPS17, MRPS5, MSC, MSH2, MSH6, MSMO1, MSRB2, MSX2, MT-CO1, MT-CO3, MT1E, MT1G, MT1H, MT1X, MT2A, MTFR2, MTHFD1, MTHFD1L, MTSS1, MTUS1, MUC15, MXD3, MXI1, MXRA5, MYADM, MYBL2, MYC, MYCBP2, MYCL, MYEOV, MYH14, MYL11, MYL5, MYL6, MYO10, MYO3A, MYO5A, MYOM3, MZT1, MZT2A, MZT2B, N4BP3, NAA20, NAA25, NACA, NACA2, NAP1L1, NAP1L4, NASP, NAT14, NCAPD2, NCAPD3, NCAPG, NCAPG2, NCAPH, NCAPH2, NCCRP1, NCKAP5, NDC80, NDFIP2, NDRG2, NDUFA2, NDUFAF2, NDUFS5, NEBL, NECAP2, NECTIN1, NECTIN4, NEIL3, NEK2, NETO2, NEURL1B, NFATC3, NFIB, NFKBIA, NFKBIB, NGFR, NICOL1, NIP7, NIPAL1, NIPAL4, NIPSNAP1, NKPD1, NLN, NLRP1, NMI, NMU, NNAT, NOB1, NOL3, NOP16, NOP2, NOP53, NPEPL1, NPEPPS, NPM1, NPR3, NR2C2AP, NREP, NRG1, NRM, NSD2, NSG1, NSMF, NTF3, NTF4, NTM, NUAK2, NUCKS1, NUDCD2, NUDT1, NUDT4, NUDT6, NUDT8, NUF2, NUP37, NUPR1, NUSAP1, OCA2, OCIAD2, ODC1, ODF2, OIP5, OLFM1, OLFM2, ORAI3, ORC1, ORC6, OSBPL9, OSER1, OSTM1, OVOL1, P2RX7, P3H2, P4HTM, PA2G4, PABIR2, PABPC1, PAFAH1B3, PAG1, PAICS, PAIP2B, PALMD, PAPLN, PAPPA, PAQR4, PAQR7, PAQR8, PARD6G, PARP10, PARPBP, PARVA, PARVB, PAX3, PAXX, PBK, PBX1, PCBD2, PCDH1, PCDH19, PCGF3, PCLAF, PCLO, PCNA, PCSK2, PDCD2, PDCD4, PDE12, PDGFA, PDGFC, PDLIM1, PDLIM2, PDLIM3, PDPN, PDRG1, PDXK, PDZK1IP1, PEPD, PER2, PERP, PEX13, PFDN6, PFKM, PFKP, PFN1, PGAP2, PHACTR1, PHAF1, PHF19, PHGDH, PHLDA1, PHLDA2, PHLDB1, PHLDB2, PHYHIP, PIAS3, PIDD1, PIF1, PIK3C2G, PIM3, PIMREG, PIP4K2A, PIP4P2, PIR, PITX1, PKM, PKMYT1, PKP2, PLA2G2F, PLA2G3, PLA2G4D, PLA2G4F, PLAAT3, PLAAT4, PLAC9, PLAGL1, PLAGL2, PLBD1, PLCD4, PLCH2, PLD1, PLEKHA5, PLEKHF2, PLEKHG6, PLEKHH3, PLEKHN1, PLK1, PLK4, PLLP, PLOD3, PLP1, PLP2, PLPP2, PLPP4, PLPPR4, PLSCR4, PLXNC1, PMAIP1, PMEL, PMEPA1, PMP22, PNO1, PNPLA1, PNRC1, POC1A, POF1B, POLA2, POLD1, POLD2, POLD3, POLE2, POLQ, POLR1C, POLR1D, POLR1G, POLR2H, POLR2I, POLR3D, POP1, POSTN, POU2F2, POU2F3, PPAN, PPARGC1A, PPDPF, PPFIA3, PPIC, PPIF, PPIH, PPL, PPM1G, PPOX, PPP1CA, PPP1R14B, PPP1R14C, PPP2R2A, PPP2R5C, PPP2R5D, PPRC1, PRC1, PRDX5, PRELP, PRICKLE1, PRIM1, PRIMA1, PRKD2, PRKD3, PRKDC, PRKN, PRMT1, PRNP, PRPS2, PRR11, PRR15L, PRR36, PRRG4, PRRX2, PRSS27, PRSS3, PRXL2A, PSAP, PSAPL1, PSCA, PSEN2, PSIP1, PSMA4, PSMC3, PSMC3IP, PSME2, PSME4, PSMG1, PSRC1, PSTPIP1, PTBP1, PTGDS, PTGER3, PTGER4, PTGES, PTGS1, PTGS2, PTHLH, PTK6, PTMA, PTMS, PTP4A1, PTPN14, PTPRE, PTPRF, PTTG1, PTTG1IP, PTTG2, PUM3, PUS3, PXMP2, PXMP4, PYCARD, PYDC1, PYGL, PYURF, QDPR, QPCT, QPRT, RAB11A, RAB17, RAB24, RAB25, RAB27A, RAB27B, RAB32, RAB38, RAB3D, RAB3IP, RAB40B, RAB40C, RAB5C, RAB5IF, RAB6B, RAB7A, RABEPK, RACGAP1, RACK1, RAD21, RAD51, RAD51AP1, RAD51C, RAD54L, RAET1E, RALGDS, RAMP1, RAN, RANBP1, RANGAP1, RAP1GAP2, RAP2C, RAPGEFL1, RASD1, RASSF1, RASSF10, RASSF3, RASSF5, RASSF6, RBBP4, RBBP8, RBIS, RBM20, RBM39, RBM47, RBMX, RBP1, RCC1, RCCD1, RDH12, RDM1, RECQL, RECQL4, REEP1, RENBP, RETREG1, RETSAT, RFC1, RFC2, RFC3, RFC4, RFC5, RFWD3, RGL2, RGS14, RGS20, RGS3, RHCG, RHEB, RHNO1, RHOD, RHOQ, RHOT1, RHOV, RIBC2, RIN1, RIN2, RLF, RLN2, RMI1, RMI2, RNASEH2A, RNASEH2B, RNASET2, RND3, RNF111, RNF149, RNF152, RNF207, RNF26, RNF39, ROPN1, ROPN1B, RORA, RORC, RPA1, RPA2, RPA3, RPL10, RPL10A, RPL11, RPL12, RPL13, RPL13A, RPL14, RPL15, RPL17, RPL18, RPL18A, RPL19, RPL21, RPL22, RPL22L1, RPL23, RPL23A, RPL26, RPL27, RPL27A, RPL28, RPL29, RPL3, RPL30, RPL31, RPL32, RPL34, RPL35, RPL35A, RPL36, RPL36A, RPL37, RPL37A, RPL38, RPL39, RPL39L, RPL4, RPL41, RPL5, RPL6, RPL7, RPL7A, RPL7L1, RPL8, RPL9, RPLP0, RPLP1, RPLP2, RPS10, RPS11, RPS12, RPS13, RPS14, RPS15, RPS15A, RPS16, RPS17, RPS18, RPS19, RPS2, RPS20, RPS21, RPS23, RPS24, RPS25, RPS26, RPS27, RPS27A, RPS28, RPS29, RPS3, RPS3A, RPS4X, RPS4Y1, RPS5, RPS6, RPS7, RPS8, RPS9, RPSA, RRAS, RRM1, RRM2, RRP15, RRP9, RRS1, RSPH3, RSPO1, RSRP1, RTKN2, RTN4, RUMY2, RUMY3, RUMY4, RUNX1, RUVBL2, RXRA, RYR1, S100A1, S100A11, S100A14, S100A16, S100A2, S100A6, S100A7, S100A8, S100A9, S100B, SAC3D1, SACK1A, SACK1B, SACK1D, SAE1, SAP30, SAPCD2, SASS6, SAT1, SBSN, SC5D, SCARB1, SCCPDH, SCD, SCEL, SCNN1A, SCNN1B, SCPEP1, SDC1, SDC4, SDCBP, SDCBP2, SDR16C5, SDR9C7, SEC14L2, SECTM1, SELENOM, SELENOP, SEMA3C, SEMA3E, SEMA4B, SEMA6C, SENP3, SERPINA11, SERPINA12, SERPINB10, SERPINB12, SERPINB13, SERPINB2, SERPINB3, SERPINB4, SERPINB5, SERPINB7, SERPINE2, SERPINF1, SERPINH1, SERPINI1, SERTAD4, SESN1, SETD1A, SETD6, SF3B6, SFN, SFPQ, SFRP1, SFTPC, SFTPD, SFXN4, SGCD, SGMS1, SGO1, SGO2, SGSM1, SH3BGRL3, SH3BP5, SH3GLB2, SH3PXD2A, SHCBP1, SHMT1, SHMT2, SIGIRR, SIRT1, SIVA1, SKA1, SKA2, SKA3, SKIC3, SKP2, SLAIN2, SLBP, SLC12A4, SLC12A8, SLC16A14, SLC16A9, SLC1A4, SLC1A5, SLC1A6, SLC23A1, SLC24A3, SLC24A5, SLC25A10, SLC25A29, SLC25A33, SLC25A4, SLC25A5, SLC27A4, SLC27A6, SLC29A2, SLC2A1, SLC2A5, SLC31A2, SLC35B2, SLC35F6, SLC38A5, SLC39A2, SLC43A2, SLC45A2, SLC47A1, SLC47A2, SLC52A1, SLC60A1, SLC6A15, SLC6A17, SLC7A8, SLC8A1, SLC9A7, SLCO4A1, SLFN13, SLIT3, SLITRK6, SLPI, SLURP1, SMAGP, SMC2, SMC3, SMC4, SMCO4, SMG1, SMIM10, SMIM14, SMIM5, SMOC2, SMPDL3A, SMTN, SMYD5, SNCA, SNCAIP, SNCG, SNN, SNRNP25, SNRNP40, SNRPB, SNRPD1, SNRPG, SNX16, SNX21, SOAT1, SOCS3, SORD, SOSTDC1, SOX10, SOX15, SOX7, SOX9, SP6, SPA17, SPAG5, SPATS2, SPC24, SPC25, SPDL1, SPINK5, SPON2, SPRED2, SPRR1A, SPRR1B, SPRR2A, SPTBN1, SPTLC3, SPTSSB, SPTY2D1, SQLE, SQOR, SRD5A3, SRF, SRGAP2, SRGN, SRPX, SRRM1, SRSF10, SRSF2, SRSF3, SRSF5, SS18, SS18L1, SSBP2, SSRP1, ST3GAL4, ST3GAL6, STAR, STARD10, STAT3, STIL, STK32A, STMN1, STRBP, STX11, STX7, STYXL1, SULT1E1, SULT2B1, SUMO2, SUN2, SUPT16H, SURF6, SUSD4, SYNGR1, SYNGR2, SYNPO2, SYT1, SYT7, SYT8, TACC2, TACC3, TACSTD2, TAF15, TAF1D, TAFA5, TAGLN, TAGLN2, TAP2, TAX1BP3, TBC1D16, TBCC, TBCD, TBX3, TCEA3, TCF19, TCN1, TCOF1, TCP11L2, TEAD3, TEAD4, TECR, TEDC1, TEDC2, TELO2, TENM2, TENT5B, TESMIN, TET2, TET3, TEX30, TFAP2B, TFCP2L1, TFDP1, TGFB1, TGFB1I1, TGFBI, TGIF1, TGM1, TGM3, TGM5, THAP11, THAP4, THBD, THBS2, THEM5, THOP1, THSD4, TICRR, TIMELESS, TIMM10, TIMM17A, TIMM22, TIMM23, TIMM23B, TIMM44, TIMP1, TIMP2, TIMP3, TINAGL1, TIPE1, TK1, TLCD1, TLE3, TLE5, TLL2, TLR5, TM4SF1, TM7SF2, TMC5, TMC7, TMEM106C, TMEM116, TMEM125, TMEM132A, TMEM132B, TMEM140, TMEM14A, TMEM154, TMEM184A, TMEM204, TMEM237, TMEM37, TMEM38B, TMEM40, TMEM41B, TMEM45A, TMEM45B, TMEM54, TMEM61, TMEM79, TMEM97, TMOD1, TMPO, TMPRSS11D, TMPRSS11E, TMSB4X, TMT1A, TNC, TNFRSF12A, TNFRSF14, TNFRSF18, TNFRSF1A, TNFRSF21, TNFRSF25, TNFSF10, TNFSF12, TNK1, TNNI2, TNNT1, TNS1, TNS4, TOB1, TOP2A, TP53AIP1, TP63, TP73, TPCN2, TPD52, TPD52L1, TPGS2, TPM1, TPP1, TPRG1, TPT1, TPX2, TRAIP, TRAK2, TRAP1, TRAPPC14, TRIB2, TRIL, TRIM16, TRIM29, TRIM59, TRIM63, TRIM69, TRIP13, TRMT61A, TROAP, TRPM1, TRPV2, TSC22D2, TSEN34, TSHZ2, TSKS, TSLP, TSPAN1, TSPAN10, TSPAN13, TSPAN4, TTC27, TTC39C, TTK, TTYH1, TTYH2, TUBA1B, TUBA1C, TUBA4A, TUBB, TUBB2A, TUBB2B, TUBB4A, TUBB4B, TUBG1, TUFT1, TXNDC17, TXNIP, TYMS, TYR, TYRP1, U2AF1, UBA52, UBALD2, UBC, UBE2C, UBE2S, UBE2T, UBE4B, UBL3, UBN2, UBR4, UBR7, UGT1A7, UHRF1, ULK1, ULK3, UNC5B, UNG, UPK1A, UPP1, UQCC4, UQCR10, UQCRC1, UQCRH, UQCRHL, USP1, USP3, VAMP5, VAT1, VCL, VDAC2, VEPH1, VIM, VKORC1L1, VPS37C, VPS51, VRK1, VSIR, VSNL1, VWA3A, WDHD1, WDR62, WDR76, WDR97, WFDC2, WFDC5, WIPI1, WLS, WNT10A, WNT10B, WNT11, WNT3, WNT3A, WNT4, WNT7A, WNT7B, XG, XRCC2, XYLT2, YARS1, YBX1, YBX2, YBX3, YEATS4, YWHAG, ZBED2, ZBTB16, ZBTB21, ZBTB22, ZBTB43, ZBTB5, ZC2HC1A, ZC3H12A, ZC3H8, ZDHHC12, ZDHHC3, ZEB2, ZFC3H1, ZFP36, ZFP36L1, ZFP36L2, ZFTRAF1, ZGRF1, ZHX1, ZIK1, ZMIZ2, ZMYM1, ZMYM5, ZNF106, ZNF12, ZNF14, ZNF174, ZNF185, ZNF189, ZNF195, ZNF217, ZNF256, ZNF263, ZNF273, ZNF292, ZNF324, ZNF350, ZNF367, ZNF385A, ZNF420, ZNF433, ZNF440, ZNF524, ZNF586, ZNF600, ZNF628, ZNF630, ZNF655, ZNF706, ZNF750, ZNF761, ZNF77, ZNF783, ZNF786, ZNF799, ZNF814, ZNF823, ZNF841, ZNF90, ZNRD2, ZSWIM6, ZWILCH, ZWINT

Column: 41467_2020_18075_MOESM9_ESM.xlsx-Figure_5I-Unnamed_1
Genes (6): ASS1, KRT10, KRT14, PCNA, PTTG1, RRM2

Column: 41467_2020_18075_MOESM9_ESM.xlsx-Figure_5N-Unnamed_1
Genes (5): ASS1, GJB2, PCNA, PTTG1, RRM2

Column: 41467_2020_18075_MOESM5_ESM.xlsx-Total_gene_dynamics-Glabs_ptime; 41467_2020_18075_MOESM4_ESM.xlsx-Table_S3-Row
Caption: gene expression changes and discovered 700 DEGs along the putative BAS-SPN-GRN differentiation trajectory (Fig. **4**)  Supplementary Data 4
Genes (683): AADAC, AADACL2, ABCE1, ACAT2, AIF1, AIMP1, ALDH2, ALDH3A1, ALDH3B2, ALG3, ALOX5AP, ANLN, ANP32E, ANXA1, ANXA11, ANXA4, ANXA5, ANXA8L1, AOPEP, APOE, AQP3, ARL4A, ARL5A, ARL6IP1, ASAH1, ASF1B, ASH1L, ASPM, ASS1, ATAD5, ATF3, ATOSB, ATP1B3, ATP5F1E, ATP5MC1, ATP5MC3, ATP5MK, AURKB, BAG3, BBC3, BCCIP, BGN, BIRC5, BLCAP, BOP1, BUB3, CA2, CACYBP, CALM2, CALM3, CALML3, CALML5, CAPNS1, CARD18, CARHSP1, CASP14, CAV1, CAV2, CAVIN1, CCDC57, CCL2, CCN1, CCNA2, CCNB1, CCNB2, CCND1, CCNL2, CCZ1, CD1E, CD24, CD63, CD74, CD9, CDC20, CDC25B, CDC6, CDCA3, CDCA4, CDCA7, CDCA8, CDH13, CDHR1, CDK1, CDK4, CDKN3, CDT1, CEBPB, CENPA, CENPE, CENPF, CENPH, CENPK, CENPM, CENPU, CENPW, CHMP1B, CIRBP, CITED2, CKAP2, CKAP2L, CKS1B, CKS2, CLDN1, CLDN4, CLDN7, CLIC3, CLK1, CLSPN, CLSTN1, CLTB, COA4, COA6, COL17A1, COL18A1, COL7A1, COMMD6, CORO1A, COX7A2, COX7C, CPVL, CRABP2, CRAT, CRIP2, CSAD, CSTA, CSTB, CTNNAL1, CTNNBIP1, CTSD, CXADR, CXCL14, CYB5A, DAAM1, DBI, DCN, DCTN3, DDX18, DDX21, DDX39A, DEDD2, DEFB1, DEK, DEPDC1, DHFR, DKK3, DLGAP5, DMAC1, DMKN, DNAJA4, DNAJC9, DNMT1, DSC1, DSC2, DSC3, DSG1, DSG3, DST, DTYMK, DUSP1, DUSP10, DUT, DYNC2I2, EDF1, EDN1, EEF1B2, EEF2K, EFEMP1, EFNA1, EFNA4, EGR1, EIF3L, EIF4A1, EIF4A2, EIF4EBP1, EIF4H, EIF5A, ELOVL4, EMP1, EMP2, ENO1, EPHB6, EPHX3, EPN2, ESF1, ETFB, F2RL1, FABP5, FABP7, FAM111B, FAM162A, FAU, FCER1A, FCER1G, FEN1, FGFBP1, FOS, FOSB, FOXN1, FTH1, FTL, FXYD3, GABRP, GAMT, GAPDH, GDPD2, GGCT, GGH, GINS2, GJA1, GJB2, GLTP, GLUD1, GLUL, GMNN, GNG11, GPATCH4, GPNMB, GPR15LG, GPSM2, GPX1, GPX3, GSTA4, GSTM3, GTSE1, GUK1, H2AC6, H2AX, H2AZ1, H2AZ2, H4C3, HADH, HAL, HAT1, HBA1, HELLS, HES1, HES4, HINT1, HLA-A, HLA-B, HLA-DMA, HLA-DPA1, HLA-DPB1, HLA-DQA1, HLA-DQA2, HLA-DQB1, HLA-DRA, HLA-DRB1, HLA-DRB5, HMG20B, HMGB1, HMGB2, HMGB3, HMGCS1, HMGN2, HMMR, HNRNPA2B1, HNRNPAB, HNRNPF, HOOK2, HOPX, HP1BP3, HSDL2, HSP90B1, HSPA1A, HSPA1B, HSPD1, HSPE1, ID1, IDH2, IDH3B, IER3, IFI27, IFI6, IFITM3, IFT25, IGF2, IGFBP2, IGFBP3, IGFBP4, IGFBP5, IGFBP6, IGFBP7, IL18, IL1R2, IL34, ILF2, INTS6, IRAG2, IRX3, ISG15, ITGB1, ITGB3BP, ITPRIP, ITPRIPL2, IVL, JMJD6, JPT1, JUN, JUNB, KARS1, KCNK7, KDM6B, KIF20B, KIF22, KIF23, KIFC1, KLF8, KLK11, KLK5, KLK7, KLK8, KNSTRN, KPNA2, KRT1, KRT10, KRT13, KRT14, KRT15, KRT16, KRT19, KRT2, KRT5, KRT6A, KRT6B, KRT6C, KRT8, KRTDAP, LAMB3, LAPTM5, LCP1, LDHA, LDHB, LGALS7, LGALS7B, LIMA1, LMNA, LMNB1, LRRC1, LSM2, LSM3, LSM4, LST1, LTBP3, LY6D, LY6E, LY6G6C, LYNX1, LYPD3, MACROH2A1, MAD2L1, MAFF, MAL2, MAP1B, MARCKSL1, MATN2, MCM3, MCM5, MCM7, MGP, MICOS13, MIF, MKI67, MRPL51, MSMO1, MT-ATP6, MT-ND1, MT-ND2, MT-ND3, MT1E, MT1X, MT2A, MTHFD2L, MUC15, MXD3, MXD4, MYC, MYCL, MYEOV, MYL5, MZT1, MZT2B, NACA, NAP1L1, NASP, NCBP2, NDC80, NDUFA1, NDUFAF4, NDUFC1, NET1, NFIB, NHERF2, NIFK, NLRP1, NMU, NOP16, NOP53, NRARP, NUCKS1, NUCLEOLIN, NUDT1, NUF2, NUSAP1, NXF1, OAZ1, OST4, PA2G4, PAFAH1B3, PAICS, PAIP2, PAK1IP1, PBK, PCLAF, PCNA, PDIA3, PDLIM1, PDZK1IP1, PERP, PFDN6, PGAM1, PGK1, PHGDH, PHLDA2, PIK3C2G, PKM, PLAU, PLK1, PLK2, PNO1, PNRC1, POLD2, POLR1D, POMP, POSTN, POU2F3, PPP1R10, PPP1R14B, PPP2R3A, PRC1, PRDX4, PRMT1, PRSS3, PRXL2A, PSIP1, PSMA5, PSMA7, PSMD4, PSMG4, PTGES, PTMA, PTMS, PTTG1, PYCARD, PYURF, RAB11A, RAB25, RAB40B, RAB40C, RACGAP1, RAD21, RAD51AP1, RALGDS, RAMP2, RAN, RANBP1, RBM3, RBM39, RDH12, RFC2, RFC4, RGS1, RHEB, RHOB, RHOV, RNASEH2A, RPA2, RPA3, RPL10, RPL10A, RPL11, RPL13, RPL13A, RPL15, RPL18, RPL18A, RPL19, RPL21, RPL22, RPL23, RPL23A, RPL26, RPL27, RPL27A, RPL28, RPL29, RPL31, RPL32, RPL34, RPL35, RPL35A, RPL36, RPL36A, RPL37, RPL37A, RPL39, RPL41, RPL6, RPL7, RPL7A, RPL8, RPL9, RPLP0, RPLP1, RPLP2, RPS10, RPS11, RPS12, RPS13, RPS14, RPS15, RPS15A, RPS17, RPS18, RPS19, RPS2, RPS23, RPS24, RPS25, RPS26, RPS27, RPS27A, RPS28, RPS29, RPS3A, RPS4X, RPS4Y1, RPS5, RPS6, RPS7, RPS8, RRBP1, RRM1, RRM2, RSBN1, S100A10, S100A11, S100A14, S100A2, S100A6, S100A9, S100B, SACK1A, SBSN, SCEL, SCPEP1, SDC1, SDC4, SDCBP, SDR16C5, SEC61B, SELENOM, SERF2, SERPINA12, SERPINB3, SERPINB4, SERPINB5, SERPINH1, SESN1, SGO1, SGO2, SIVA1, SKA2, SLBP, SLC25A5, SLC3A2, SLIRP, SLPI, SLURP1, SMAD5, SMC2, SMC3, SMC4, SNCG, SNRPB, SNRPD1, SNRPD2, SNRPG, SORD, SOSTDC1, SPARC, SPC25, SPI1, SPINK5, SPON2, SPPL3, SPRR1B, SQLE, SRSF2, SRSF9, STMN1, STRAP, STX11, SULT1E1, SULT2B1, SYNGR2, SYT8, TACSTD2, TAF9, TATDN1, TAX1BP3, TENT5B, TERF2IP, TFDP1, TFPI, TGFBI, THEM5, TIMP1, TIMP3, TK1, TKT, TLE4, TLE5, TM4SF1, TM7SF2, TMBIM1, TMEM106C, TMEM40, TMEM45A, TMEM54, TMEM79, TMSB10, TMSB4X, TNFRSF25, TNFSF10, TOM1L2, TOMM22, TOP2A, TP53AIP1, TPI1, TPPP3, TPT1, TPX2, TRAPPC6A, TROAP, TSC22D1, TSLIG3C, TSPO, TUBA1B, TUBA1C, TUBA4A, TUBB, TUBB2A, TUBB4B, TXNIP, TYMS, TYROBP, UBB, UBE2C, UBE2G2, UBE2S, UBE2T, UNG, UQCRC1, USP1, VAV3, VIM, VKORC1, VPS51, VRK1, VSIR, WDR74, WDR83OS, WFDC2, ZFAND2A, ZFP36, ZFP36L2, ZKSCAN1, ZNF292, ZNF385A, ZNF593, ZNF703, ZWINT

Column: 41467_2020_18075_MOESM5_ESM.xlsx-TF_dynamics-Glabs_ptime
Caption: gene expression changes and discovered 700 DEGs along the putative BAS-SPN-GRN differentiation trajectory (Fig. **4**)  Supplementary Data 4
Genes (251): ADNP2, AFF4, ARID1A, ARID3A, ASCL2, ATF2, ATF3, ATF4, ATF6B, ATF7, BARX2, BAZ2A, BAZ2B, BCL11A, BCLAF1, BHLHE40, BMAL1, BMAL2, CAMTA1, CARHSP1, CASZ1, CCDC88A, CDX4, CEBPA, CEBPB, CEBPD, CEBPG, CENPA, CREBRF, CSRNP1, CTCF, CUX1, DBP, DDIT3, DLX3, DLX5, E2F1, E2F2, E2F4, E2F7, E2F8, EGR1, EGR3, ELF3, ELF5, EN1, EPAS1, ERF, ESR1, ESRRA, ETS2, ETV2, ETV3, ETV4, FOS, FOSB, FOSL1, FOSL2, FOXC1, FOXM1, FOXN1, FOXN3, FOXP1, FOXP2, FOXP4, GATA3, GPBP1, GRHL1, GRHL3, HBP1, HES1, HES2, HES4, HEYL, HIC2, HMG20B, HMGB1, HMGB2, HMGB3, HOPX, HOXA5, HOXA7, HOXC11, ID1, ID2, ID4, IRF1, IRF5, IRF6, IRX2, IRX4, IRX6, ISL1, ISL2, JARID2, JUN, JUNB, JUND, KLF10, KLF11, KLF2, KLF3, KLF4, KLF5, KLF6, KLF8, KLF9, KMT2C, LRRFIP1, LYAR, MAF, MAFB, MAFF, MAFG, MAFK, MAZ, MEF2D, MEIS2, MIDEAS, MIS18BP1, MSX2, MXD1, MXD3, MXD4, MYBL2, MYC, MYCL, MYNN, NFAT5, NFATC3, NFE2L3, NFIA, NFIB, NFIC, NFIL3, NFKB2, NR1D1, NR1D2, NR4A1, OVOL1, PHB1, PITX1, PLAGL1, PLSCR1, POU2F3, POU5F1, PRDM2, PRRX2, RCOR1, REL, RLF, RORA, RUNX1, RUNX2, RXRA, SATB1, SFPQ, SNAI2, SON, SOX15, SOX7, SOX9, SP2, SP6, SREBF1, SRF, SSRP1, STAT1, STAT3, STAT5B, SUB1, TCF19, TEAD4, TFAP2C, TFAP4, TFCP2L1, TFDP1, TGIF1, TGIF2, THAP4, THRB, TP53, TP63, TP73, TSC22D1, TSC22D2, TSHZ2, WDHD1, YBX1, YBX2, YBX3, YEATS4, YY1, ZBED2, ZBED5, ZBTB11, ZBTB16, ZBTB21, ZBTB43, ZBTB5, ZBTB7B, ZBTB7C, ZFP36L1, ZFP36L2, ZHX1, ZKSCAN1, ZNF10, ZNF117, ZNF12, ZNF121, ZNF14, ZNF165, ZNF207, ZNF217, ZNF22, ZNF256, ZNF263, ZNF273, ZNF292, ZNF304, ZNF326, ZNF331, ZNF335, ZNF367, ZNF385A, ZNF394, ZNF430, ZNF44, ZNF440, ZNF503, ZNF524, ZNF563, ZNF57, ZNF574, ZNF623, ZNF626, ZNF644, ZNF699, ZNF706, ZNF750, ZNF77, ZNF791, ZNF823, ZNF835, ZNF836, ZNF883, ZNF91, ZSCAN16, ZSCAN22, ZSCAN26, ZXDB

Column: 41467_2020_18075_MOESM5_ESM.xlsx-EpiGen_dynamics-Glabs_ptime
Caption: gene expression changes and discovered 700 DEGs along the putative BAS-SPN-GRN differentiation trajectory (Fig. **4**)  Supplementary Data 4
Genes (190): ABRAXAS1, ACTB, ACTL6A, ANP32A, ANP32B, ANP32E, APEX1, APOBEC3A, APOBEC3C, ARID1A, ASF1A, ASF1B, ATAD2, ATF2, AURKA, AURKB, BAP1, BARD1, BAZ1A, BAZ1B, BAZ2A, BAZ2B, BMAL1, BRCA1, BRCA2, BRCC3, BRD2, BRD8, BUB1, CBX1, CBX3, CBX5, CBX6, CDC6, CDK1, CDK2, CENPC, CHAF1A, CHAF1B, CHD1, CHD2, CHEK1, CHTOP, CIRSR, CIT, CLNS1A, CTCF, DDB2, DDX21, DEK, DNMT1, DOT1L, EID1, ELP5, EP300, EPC1, EXOSC5, EXOSC7, EXOSC8, EXOSC9, EZH2, FBL, FOXP1, FOXP2, FOXP4, GADD45G, GSE1, HAT1, HDAC10, HDAC5, HDAC6, HDGF, HELLS, HIRIP3, HJURP, HMG20B, HMGB1, HMGN1, HMGN2, HMGN3, HMGN5, HP1BP3, HSPA1A, HSPA1B, ING1, ING2, ING4, JARID2, JMJD6, KDM1A, KDM2B, KDM3A, KDM4A, KDM4B, KDM5A, KDM5B, KDM5C, KDM6A, KDM6B, KMT2A, KMT2C, KMT2D, KMT2E, LBR, LEO1, MAPKAPK3, MASTL, MAZ, MDC1, MORF4L1, MORF4L2, MSH6, NAP1L1, NAP1L4, NASP, NCOA3, NOC2L, NPM1, NSD2, NUCLEOLIN, PAF1, PARP1, PBK, PCGF6, PCNA, PHF13, PHF19, PHIP, PKM, POLE3, PPARGC1A, PPM1G, PPP2CA, PRDM2, PRKDC, PRMT1, PRMT5, PSIP1, RAD51, RAD54L, RBBP4, RBBP7, RBX1, RCC1, RCOR1, RMI1, RUVBL1, RUVBL2, RYBP, SAP30, SATB1, SET, SFPQ, SIN3A, SIRT1, SIRT7, SMYD4, SNAI2, SRSF3, SS18L2, SSRP1, SUDS3, SUPT16H, SUZ12, TAF10, TAF7, TFDP1, TLE4, TONSL, TOP2A, TOP2B, TP53, TRIM16, TTK, UBE2D3, UBE2T, UBR7, UHRF1, USP3, VRK1, WAC, WDR77, YEATS4, YWHAE, YWHAZ, YY1, ZBTB16, ZBTB7C, ZHX1, ZNF217
